Paper: PMC9746895
Source: Rummagene, which extracts columns of genes from supplementary tables. Genes are given as human symbols even where the study used another organism, and not in the table's order.

Column: Table_4.xlsx-SLE_VS_HC-SLE_vs_HC_Gene_name
Caption: taken for biomarker determination ( Figure 4A ). The identified CBSSs are shown in **Table S4**  Click here for additional data file
Genes (100): ABHD14B, ACBD3, ARF1, ASMTL, BSG, C3, CA2, CAP1, CAT, CCT8, CNBP, CORO1C, COX6C, CYB5R3, DNMBP, DOCK8, ERP29, ERP44, EVL, EXOC4, F11R, F13A1, FERMT3, FKBP5, GBP4, GMIP, GNAZ, GNB1, GTPBP2, GUCY1A1, HBB, HMGB2, HSPA1B, HSPA8, IFIT3, ILK, ISOC1, JAM3, KCTD12, KHDRBS1, LZIC, MX1, MYLK, NDUFC2, OAS3, OPA1, OTULIN, PARVB, PDCD10, PDE5A, PDIA4, PDIA5, PEBP1, PF4, PITHD1, PKM, PML, PPIB, PPP2R5A, PRDX6, PTPN1, RAB1A, RAB6A, RAB7A, RABGAP1, RALB, RANBP1, RAP1B, RGS18, RNF213, RRBP1, SAMHD1, SLC25A1, SMARCA5, SMC1A, SNX3, SOD2, SPG21, SRRT, STAT1, STAT2, STK10, TLN1, TMEM263, TMT1A, TOMM40, TOMM70, TRIM25, TRIM28, TSNAX, TTC1, TXNDC5, UBA2, UGGT1, VDAC2, VDAC3, VPS4A, WASHC2A, WDR1, ZNF22

Column: Table_4.xlsx-SLE_VS_HC-SLE_vs_HC_Gene_name_1
Caption: taken for biomarker determination ( Figure 4A ). The identified CBSSs are shown in **Table S4**  Click here for additional data file
Genes (515): ABHD11, ABHD14B, ABRACL, ACAA2, ACBD3, ACIN1, ACSL1, ACTB, ACTR1A, ACTR2, AHNAK, AHSG, AIF1, AIMP2, AKAP13, ALDH18A1, ALDOC, ALG2, ANKRD44, ANP32B, AP3B1, APEX1, APOBEC3G, APOBR, ARF1, ARFGEF1, ARFGEF2, ARFIP1, ARHGAP30, ARHGDIB, ARID1A, ARPC3, ARPC4, ASMTL, ASPSCR1, ATAD3A, ATP5PF, ATP6V1A, B2M, BCAP31, BCLAF1, BLVRA, BOLA2, BSG, C1R, C3, CA2, CAP1, CAPN1, CAT, CBFB, CCDC88B, CCT4, CCT8, CD163, CDC37, CDC42, CDC50A, CDC5L, CDK5RAP3, CEP131, CFL1, CHCHD3, CHD4, CHORDC1, CISD2, CLCC1, CLEC12A, CLIP1, CMPK2, CNBP, CNP, COG4, CORO1B, CORO1C, COX5B, COX6C, CPSF3, CRELD1, CRIP1, CTSB, CTSZ, CUL1, CUL4B, CUTC, CYB5R3, CYC1, DCTD, DDX39A, DDX39B, DDX60, DEF6, DEK, DFFA, DGKG, DHX15, DHX29, DHX38, DIAPH1, DIS3L2, DNAJC13, DNAJC8, DNMBP, DOCK11, DOCK8, DTX3L, DUSP23, DYNC1H1, EEA1, EFEMP1, EIF2S2, EIF2S3, EIF3A, EIF3C, EIF3E, EIF3J, EIF3L, EIF3M, EIF4G2, EIF5, ELOB, EMD, EPRS1, ERO1A, ERO1B, ERP29, ERP44, ESAM, EVI2B, EVL, EWSR1, EXOC4, EXOC5, EXOC8, F13A1, FAM107B, FASTKD5, FBL, FDPS, FERMT3, FES, FHL2, FHL3, FKBP15, FKBP5, FLNB, FLOT1, FUS, GAPDH, GBP4, GCN1, GIMAP1, GIMAP4, GIMAP5, GIMAP7, GLG1, GLS, GMFG, GMIP, GNAZ, GNB1, GOLGA5, GOLGB1, GOLIM4, GOT1, GPI, GRIPAP1, GRK2, GRPEL1, GSDMD, GSR, GTPBP2, GUCY1A1, GYS1, H4C1, HADHB, HARS1, HBB, HCLS1, HDGF, HEBP2, HGS, HM13, HMGB1, HMGB2, HMOX2, HNRNPA1, HNRNPA3, HNRNPF, HNRNPK, HNRNPL, HNRNPM, HNRNPUL1, HOOK3, HPCAL1, HSP90AA1, HSP90AB1, HSPA1B, HSPA4, HSPB1, HSPH1, HTATSF1, IFIT3, IFT27, ILK, IRAG1, IRF2BP2, ISG20, ISOC1, ITGA2, ITGB5, JAK3, JAM3, JPT1, JPT2, KCTD12, KHDRBS1, KHSRP, KIF2A, KIF5B, KTN1, LAMC1, LCK, LCP2, LGALS3BP, LILRB2, LMAN1, LMNA, LMNB1, LONP1, LPXN, LRCH4, LRRFIP1, LUC7L2, LZIC, MACF1, MAP1A, MARK2, MATR3, MCM6, MCM7, MCU, MDH2, MECP2, MESD, MFF, MLKL, MPIG6B, MRPS27, MTCH2, MX1, MX2, MYL9, MYLK, MYO18A, NAA10, NAP1L1, NAPRT, NARS1, NCBP1, NDUFB6, NDUFB9, NDUFC2, NFKB1, NFKB2, NIBAN1, NIPSNAP2, NIPSNAP3A, NMI, NONO, NOP56, NOP58, NPLOC4, NSUN2, NUCB1, NUCLEOLIN, NUMA1, NUP133, NUP50, NUP93, OAS3, OCIAD1, OGDH, OGFR, OGT, OPA1, OPTN, OTULIN, OXR1, PABPC1, PACSIN2, PAK2, PARP1, PARP14, PARVB, PCYOX1L, PDCD6, PDE5A, PDHA1, PDIA4, PDIA5, PDIA6, PDLIM7, PDS5A, PEBP1, PEX11B, PEX19, PF4, PF4V1, PFN1, PGK1, PGRMC1, PHB2, PHF5A, PITHD1, PKM, PKN1, PLAA, PLCG2, PML, PNPO, PPIB, PPME1, PPP1R12C, PPP1R18, PPP2R5A, PRDX6, PRKACA, PRKACB, PRKAG1, PRKAR1A, PRKDC, PRPF6, PRPF8, PRRC2C, PRTFDC1, PSD4, PSMA6, PSMB1, PSMB4, PSMC2, PSMD1, PSMD2, PSME1, PSME2, PSPC1, PTGES3, PTPN1, PTPRC, PYGB, QDPR, RAB11B, RAB11FIP3, RAB27B, RAB6A, RAB6B, RAB7A, RAB8B, RABGAP1, RABGEF1, RALB, RALY, RANBP1, RANBP2, RANBP3, RAP1B, RBBP4, RBBP7, RBCK1, RBM25, RBM8A, RCHY1, RCSD1, RELA, RGS18, RGS6, RHOG, RHOT2, RIGI, RNF121, RNF213, ROCK1, RPL6, RPL7, RPL7A, RPN2, RPS27, RRBP1, RTN4, SAFB, SAMHD1, SAR1A, SARS2, SART1, SASH3, SCARF1, SCYL1, SDHB, SEC23B, SEL1L, SELP, SEPTIN7, SERBP1, SERPINB8, SERPINE1, SF3A1, SF3B1, SF3B2, SFPQ, SH3BP1, SHFL, SKP1, SLC25A1, SLC25A11, SLC25A24, SLC25A3, SLC27A3, SLC3A2, SLC4A1, SLK, SLMAP, SMARCA5, SMARCC2, SMC1A, SMCHD1, SNCA, SNRNP200, SNRNP70, SNRPF, SNX3, SOD1, SOD2, SP110, SPG21, SRC, SRPRB, SRRM2, SRRT, SRSF1, SRSF5, SRSF7, SSB, STAT1, STAT2, STIP1, STK10, STOM, STT3B, SUCLA2, SULT1A4, SUN2, SUPT5H, TAOK1, TAP1, TAPT1, TBC1D10B, TBC1D5, TCEA1, TCERG1, TECR, TES, THRAP3, TIMM10, TIMM44, TIMM50, TLN1, TM9SF4, TMED7, TMEM109, TMEM263, TMEM87B, TMSB4X, TMT1A, TNPO1, TOMM22, TOMM40, TOMM70, TOP1, TPI1, TPR, TRAF3IP3, TREML1, TRIM21, TRIM25, TRIM28, TRIP11, TRPV2, TSLIG3B, TSNAX, TTC1, TUBA1B, TUBA4A, TUBB4B, TXNDC5, UBA2, UBASH3B, UBE2M, UBTF, UGGT1, UPF2, UQCRH, VAC14, VDAC1, VDAC2, VDAC3, VPS4A, WASHC2A, WDR1, WDR91, XPNPEP1, XRCC6, YBX1, YWHAE, YWHAQ, ZNF22

Column: Table_4.xlsx-SLE_VS_RA-SLE_vs_RA_Gene_name
Caption: taken for biomarker determination ( Figure 4A ). The identified CBSSs are shown in **Table S4**  Click here for additional data file
Genes (99): ALDH16A1, AMPD2, AP2A1, ATE1, CALCOCO1, CAMP, CAPNS1, CBR1, CD36, CES1, CFL1, CFP, CLTC, CMPK2, COPG2, COPS2, CR1, CRISP3, CSE1L, CUL3, DDB1, DDX60, DHRS7, DHX9, DNASE2, DTX3L, DYSF, EIF2AK2, EIF4G2, EIF5, ENSA, EPS15L1, FAM91A1, FRMD4B, GBP1, GP9, GSTM3, HEXA, HM13, IFIT3, ITCH, ITPRID2, KPNA3, LGALS3BP, LOC102724594, LPP, LY6G6F, MAP2K2, MAPRE1, MIA3, MMP9, MTDH, MTHFD1, MX1, MX2, MYH14, MYO9B, NAMPT, NARS1, NCF2, NCKAP1L, NDUFS1, NIPSNAP2, NME1, NPTN, OAS3, PA2G4, PAFAH1B1, PARP14, PCBP1, PDXDC1, PSMB4, PTPA, RAB44, RBX1, RETN, RPL7, RPS9, SACM1L, SDHA, SLC25A6, SLK, SMC1A, SPN, STAT1, STAT2, STT3A, TANGO2, TAPBP, TBC1D10B, TFPI, TMSB4X, TNPO1, TOMM40, TOP1, TRAPPC11, TXNRD1, VAC14, VPS4B

Column: Table_4.xlsx-SLE_VS_RA-SLE_vs_RA_Gene_name_1
Caption: taken for biomarker determination ( Figure 4A ). The identified CBSSs are shown in **Table S4**  Click here for additional data file
Genes (77): ACTB, ALDH16A1, AMPD2, AP2A1, ATE1, CALCOCO1, CAMP, CAPNS1, CBR1, CFL1, CLTC, CMPK2, COPG2, COPS2, CR1, CRISP3, CSE1L, CUL3, DDB1, DDX60, DHRS7, DTX3L, DYSF, EIF2AK2, EIF4G2, EIF5, EPS15L1, GMIP, GP9, HM13, HNRNPC, HNRNPM, IFIT3, ITPRID2, LGALS3BP, LOC102724594, LPP, LY6G6F, MAP2K2, MIA3, MTDH, MTHFD1, MX1, NAMPT, NARS1, NCF2, NDUFB10, NDUFS1, NIPSNAP2, NPTN, OAS3, OLFM4, PA2G4, PARP14, PCBP1, PDXDC1, PNKD, PTPA, RBX1, RPS9, SDHA, SMC1A, STAT1, STAT2, STT3A, SUB1, SYNE2, TANGO2, TAPBP, TBC1D10B, TFPI, TNPO1, TOMM40, TRAPPC11, TXNRD1, TYMP, VPS4B

Column: Table_4.xlsx-SLE_A_VS_SLE_I-SLE_A_vs_SLE_I_Gene_name
Caption: taken for biomarker determination ( Figure 4A ). The identified CBSSs are shown in **Table S4**  Click here for additional data file
Genes (96): ABCE1, ABCF1, ABI3, ACTBL2, ADAM9, AK3, ALDH4A1, ARRB2, ATE1, ATP6V0D1, BCL2L13, BIN1, BLVRA, C4BPA, CD69, CEP131, CERS2, CFP, CLTA, CMC4, CMPK2, CNOT3, COPE, COX4I1, CRELD2, CTSB, DAZAP1, DPP7, DTD1, DTX3L, ECHS1, ECPAS, EIF5A, FAM91A1, FHL3, GIMAP7, GMFG, GOT2, GP6, GUCY1A1, HAT1, HS2ST1, ITGAL, KPNA1, LGALS3BP, LGALS9, LRP1, MAP2K1, MAP2K4, MBOAT7, MTDH, MTSS1, MYH14, MYL12A, MZB1, NDUFB6, NDUFS3, NEK7, ORM1, PCYOX1L, PEPD, PHACTR2, PIP4K2B, PITRM1, PPIA, PREX1, PRF1, PRRC2A, PRTFDC1, RFTN1, RPL15, RPL7, RPN2, RPS14, RPS5, S100A10, SEC62, SELL, SLC25A20, SLFN14, SMAP2, SORT1, SRA1, SRSF1, STAB1, STAT2, SULT1A4, SVEP1, SYNCRIP, TNXB, TREML1, TUBA1B, TUBA8, TUBB, UBR1, VPS26A

Column: Table_4.xlsx-SLE_A_VS_SLE_I-SLE_A_vs_SLE_I_Gene_name_1
Caption: taken for biomarker determination ( Figure 4A ). The identified CBSSs are shown in **Table S4**  Click here for additional data file
Genes (54): AK3, ALDH4A1, ARHGEF6, ARRB2, ATP6V0D1, BCL2L13, BIN1, C4BPA, CASP4, CD226, CD69, CERS2, CMC4, CMPK2, CNOT3, CTSB, DPP7, DTX3L, ECHS1, ECPAS, GIMAP7, GMFG, GOT2, GP6, GUCY1A1, KPNA1, LAMTOR1, LGALS9, MAP2K1, MAP2K4, MTSS1, MZB1, NDUFB6, ORM1, PEPD, PHACTR2, PITRM1, PPIA, PREX1, PRF1, PRRC2A, RFTN1, RPN2, RPS14, RPS5, SEC62, SELL, SORT1, SRA1, SRSF1, STAT2, SULT1A4, UBR1, VPS26A

Column: Table_1.xlsx-SLE_VS_HC-Gene_name
Caption: vs. HC and SLE vs. RA in PBMC samples, respectively ( Figure 2B and **Table S1**)  Click here for additional data file
Genes (1017): AAK1, ABCC1, ABCC4, ABCF1, ABHD10, ABHD11, ABHD14B, ABHD16A, ABI3, ABRACL, ACAA2, ACBD3, ACIN1, ACLY, ACO1, ACOT7, ACP2, ACSL1, ACTB, ACTBL2, ACTC1, ACTR10, ACTR1A, ACTR2, ADA, ADAM9, ADO, ADSL, AFG3L2, AGO2, AHNAK, AHSG, AIF1, AIMP2, AIP, AKAP13, AKR7A2, ALAD, ALDH18A1, ALDH4A1, ALDH6A1, ALDH9A1, ALDOC, ALG2, AMBP, ANGPT1, ANK1, ANKRD44, ANP32B, AP1B1, AP1M1, AP2M1, AP3B1, AP3M1, APEH, APEX1, APOBEC3G, APOBR, APPL2, APRT, ARF1, ARFGEF1, ARFGEF2, ARFIP1, ARHGAP1, ARHGAP30, ARHGAP9, ARHGDIB, ARID1A, ARL3, ARPC3, ARPC4, ASAH1, ASMTL, ASPH, ASPSCR1, ATAD3A, ATIC, ATL3, ATP5F1B, ATP5F1C, ATP5MG, ATP5MK, ATP5PF, ATP5PO, ATP6V0A1, ATP6V0D1, ATP6V1A, ATP6V1B2, ATP6V1H, AZU1, B2M, BANF1, BASP1, BAX, BCAP29, BCAP31, BCLAF1, BICD2, BIN1, BLVRA, BOLA2, BPNT1, BSG, BST1, BTF3L4, C1QBP, C1R, C2CD2L, C3, C4B, C4BPA, CA1, CA13, CA2, CALCOCO1, CALML3, CAP1, CAPN1, CAPN2, CAPZA1, CARS2, CASP1, CASP4, CAST, CAT, CBFB, CBR1, CCAR2, CCDC22, CCDC47, CCDC88A, CCDC88B, CCN2, CCT4, CCT8, CD151, CD163, CD226, CD40, CD44, CD46, CD48, CD59, CDC37, CDC42, CDC50A, CDC5L, CDK5RAP3, CDV3, CEP131, CERS2, CERT1, CES1, CFL1, CFP, CHCHD3, CHCHD4, CHD4, CHORDC1, CHP1, CISD2, CKAP4, CLCC1, CLEC12A, CLIP1, CLTA, CMC4, CMPK2, CNBP, CNN2, CNP, CNST, CNTRL, COG4, COPA, COPS4, CORO1B, CORO1C, CORO7, COX17, COX5B, COX6C, CPNE3, CPOX, CPSF3, CPSF6, CPT2, CR1, CRACD, CRELD1, CRELD2, CRIP1, CRKL, CRYZ, CSTA, CTSA, CTSB, CTSC, CTSD, CTSH, CTSS, CTSW, CTSZ, CUL1, CUL4B, CUTC, CYB5R3, CYBA, CYC1, DCK, DCPS, DCTD, DCTN4, DCXR, DDAH2, DDI2, DDRGK1, DDX17, DDX39A, DDX39B, DDX60, DEF6, DEFA1, DEFA3, DEK, DFFA, DGKA, DGKG, DHX15, DHX29, DHX38, DHX9, DIAPH1, DIS3L2, DNAJB2, DNAJB6, DNAJC13, DNAJC8, DNMBP, DNPEP, DOCK11, DOCK8, DPP3, DST, DSTN, DTX3L, DTYMK, DUSP23, DYNC1H1, DYNC1I2, DYNC1LI1, DYNC1LI2, EBP, ECPAS, EEA1, EEF1A1, EEF1D, EFEMP1, EFHD2, EFR3A, EFTUD2, EHBP1L1, EIF2AK2, EIF2S2, EIF2S3, EIF3A, EIF3C, EIF3E, EIF3J, EIF3L, EIF3M, EIF4A1, EIF4A2, EIF4A3, EIF4B, EIF4G2, EIF5, ELMO2, ELOB, EMD, EPRS1, ERC1, ERO1A, ERO1B, ERP29, ERP44, ESAM, EVI2B, EVL, EWSR1, EXOC1, EXOC4, EXOC5, EXOC8, F11R, F13A1, FAM107B, FAM120A, FAM91A1, FASTKD5, FBL, FBP1, FCGR2A, FDPS, FECH, FERMT3, FES, FGFR1OP2, FHL2, FHL3, FKBP15, FKBP1A, FKBP4, FKBP5, FLNB, FLOT1, FLOT2, FMNL1, FNBP1, FNBP1L, FSTL1, FUBP1, FUS, FUT8, FXR1, GAA, GAPDH, GAS2L1, GATAD2B, GBP1, GBP2, GBP4, GCA, GCHFR, GCN1, GGA3, GIMAP1, GIMAP4, GIMAP5, GIMAP7, GLB1, GLG1, GLO1, GLRX, GLS, GMFG, GMIP, GMPPA, GNAZ, GNB1, GOLGA3, GOLGA4, GOLGA5, GOLGB1, GOLIM4, GOT1, GOT2, GP5, GPI, GRHPR, GRIPAP1, GRK2, GRN, GRPEL1, GSDMD, GSK3B, GSR, GSS, GSTP1, GTPBP2, GUCY1A1, GUSB, GYS1, H1-4, H2BC13, H4C1, HADHB, HARS1, HAT1, HBA1, HBB, HBD, HCLS1, HDAC2, HDGF, HEBP2, HGS, HIP1, HLA-B, HLA-DRA, HLA-E, HM13, HMGB1, HMGB2, HMGN2, HMOX2, HNRNPA0, HNRNPA1, HNRNPA2B1, HNRNPA3, HNRNPF, HNRNPK, HNRNPL, HNRNPM, HNRNPR, HNRNPU, HNRNPUL1, HNRNPUL2, HOOK3, HPCAL1, HPSE, HRG, HSD17B11, HSD17B12, HSP90AA1, HSP90AB1, HSPA1B, HSPA4, HSPA8, HSPB1, HSPH1, HTATSF1, HVCN1, IAH1, IDH1, IFI16, IFI35, IFIT1, IFIT3, IFIT5, IFT27, IGBP1, IGF2R, IKBKB, IKBKG, IL16, ILF3, ILK, INPP5A, IRAG1, IRF2BP2, ISG20, ISOC1, ITGA2, ITGB2, ITGB5, JAGN1, JAK3, JAM3, JPT1, JPT2, KARS1, KCTD12, KHDRBS1, KHSRP, KIF2A, KIF5B, KTN1, LAMC1, LAMTOR2, LAMTOR3, LAT, LCK, LCP2, LETM1, LGALS3, LGALS3BP, LGALSL, LILRB2, LIMD2, LMAN1, LMNA, LMNB1, LMNB2, LNPEP, LONP1, LPXN, LRCH4, LRP1, LRRC32, LRRFIP1, LSP1, LUC7L2, LUC7L3, LZIC, MACF1, MAN2A1, MAOB, MAP1A, MAP2K1, MAP2K2, MAP3K5, MAP4, MAPRE1, MARCKS, MARK2, MAT2B, MATR3, MAVS, MCCC1, MCM6, MCM7, MCMBP, MCTS1, MCU, MDH1, MDH2, MECP2, MESD, MFF, MFN2, MFSD2B, MGLL, MGST3, MIA2, MLEC, MLKL, MMP8, MMP9, MPIG6B, MPP1, MRPS27, MSRA, MTA2, MTCH2, MTDH, MX1, MX2, MYCBP2, MYH14, MYL12A, MYL9, MYLK, MYO18A, MYO1C, MYO1F, MYO1G, MZB1, NAA10, NACA, NAP1L1, NAPRT, NARS1, NCBP1, NCF2, NCLN, NDUFA8, NDUFA9, NDUFB10, NDUFB6, NDUFB8, NDUFB9, NDUFC2, NDUFS6, NEDD8, NEK7, NEXN, NFKB1, NFKB2, NHLRC2, NIBAN1, NID2, NIPSNAP2, NIPSNAP3A, NIT2, NMI, NONO, NOP56, NOP58, NPLOC4, NPM1, NPTN, NSUN2, NUCB1, NUCLEOLIN, NUDT21, NUDT3, NUMA1, NUMB, NUP107, NUP133, NUP50, NUP93, OAS3, OCIAD1, OGDH, OGFR, OGT, OLA1, OPA1, OPHN1, OPTN, OSBPL3, OTULIN, OXR1, P2RX1, PABPC1, PACSIN2, PAK2, PALLD, PARP1, PARP14, PARVB, PCK2, PCMT1, PCYOX1L, PDCD10, PDCD6, PDE5A, PDGFB, PDGFC, PDHA1, PDIA4, PDIA5, PDIA6, PDLIM7, PDS5A, PDS5B, PDXK, PDZD8, PEAR1, PEBP1, PEX11B, PEX19, PF4, PF4V1, PFDN2, PFKL, PFKM, PFN1, PGK1, PGLS, PGRMC1, PHACTR2, PHB2, PHF5A, PHKB, PIK3C3, PIK3R4, PIP4K2B, PITHD1, PITPNC1, PITRM1, PKM, PKN1, PLA2G4A, PLAA, PLBD1, PLCG2, PLEKHO1, PLEKHO2, PLIN3, PLP2, PLXNB3, PML, PNP, PNPO, POLR2A, PPBP, PPFIA1, PPIB, PPID, PPME1, PPP1CB, PPP1R11, PPP1R12A, PPP1R12C, PPP1R14B, PPP1R18, PPP2R5A, PPP6C, PRAM1, PRDX2, PRDX6, PREB, PREP, PREX1, PRF1, PRKACA, PRKACB, PRKAG1, PRKAR1A, PRKAR2A, PRKCQ, PRKD2, PRKDC, PRKG1, PRPF19, PRPF6, PRPF8, PRPS2, PRRC2A, PRRC2C, PRTFDC1, PSAP, PSD4, PSIP1, PSMA6, PSMA7, PSMB1, PSMB4, PSMC2, PSMD1, PSMD2, PSMD3, PSME1, PSME2, PSPC1, PTGES3, PTK2, PTMA, PTP4A2, PTPN1, PTPRC, PURA, PYGB, QDPR, QKI, RAB11B, RAB11FIP3, RAB13, RAB1A, RAB27B, RAB35, RAB44, RAB4B, RAB5B, RAB5C, RAB6A, RAB6B, RAB7A, RAB8B, RABGAP1, RABGEF1, RAC1, RAC2, RACK1, RAD21, RAD50, RALB, RALY, RANBP1, RANBP2, RANBP3, RAP1B, RBBP4, RBBP7, RBCK1, RBM25, RBM8A, RBX1, RCC2, RCHY1, RCSD1, RECQL, RELA, RER1, RETN, RGCC, RGS18, RGS6, RHOA, RHOG, RHOT2, RIGI, RIMOC1, RIPK1, RNF114, RNF121, RNF213, RNF214, RNF31, ROCK1, RPA2, RPL12, RPL3, RPL36AL, RPL4, RPL5, RPL6, RPL7, RPL7A, RPL9, RPLP0, RPLP2, RPN1, RPN2, RPS17, RPS18, RPS2, RPS27, RPS3A, RPS6, RPS9, RRBP1, RSU1, RTN1, RTN4, RUFY1, S100A10, S100A12, S100P, SACM1L, SAFB, SAMHD1, SAMM50, SAR1A, SARS2, SART1, SART3, SASH3, SCAMP3, SCARF1, SCFD1, SCYL1, SDHB, SEC16A, SEC23B, SEC63, SEL1L, SELL, SELP, SEPTIN1, SEPTIN7, SEPTIN9, SERBP1, SERPINB10, SERPINB8, SERPINE1, SERPINH1, SF3A1, SF3A3, SF3B1, SF3B2, SFPQ, SFXN1, SFXN3, SH3BGRL3, SH3BP1, SH3GL1, SHFL, SHTN1, SIRPA, SKP1, SLC25A1, SLC25A11, SLC25A12, SLC25A20, SLC25A24, SLC25A3, SLC25A5, SLC27A3, SLC3A2, SLC44A2, SLC4A1, SLK, SLMAP, SMARCA5, SMARCC2, SMARCE1, SMC1A, SMC3, SMCHD1, SNCA, SNRNP200, SNRNP40, SNRNP70, SNRPF, SNX3, SNX6, SOD1, SOD2, SP110, SPAG9, SPARC, SPG21, SPTA1, SRA1, SRC, SRI, SRPRB, SRRM2, SRRT, SRSF1, SRSF5, SRSF7, SSB, STAB1, STAT1, STAT2, STING1, STIP1, STK10, STMN1, STOM, STON2, STT3A, STT3B, SUB1, SUCLA2, SULT1A1, SULT1A4, SUN2, SUPT16H, SUPT5H, SUSD1, SVEP1, SYNE3, TAOK1, TAP1, TAPT1, TARDBP, TBC1D1, TBC1D10B, TBC1D5, TBC1D9B, TC2N, TCEA1, TCERG1, TDRP, TECR, TES, TFRC, TGOLN2, THRAP3, TIMM10, TIMM44, TIMM50, TIPRL, TLN1, TM9SF4, TMED7, TMEM109, TMEM205, TMEM263, TMEM43, TMEM87B, TMPO, TMSB4X, TMT1A, TNPO1, TOMM22, TOMM40, TOMM70, TOP1, TPI1, TPM1, TPM3, TPR, TPT1, TRAF3IP3, TRAFD1, TRAP1, TREML1, TRIM21, TRIM25, TRIM28, TRIOBP, TRIP11, TRIP12, TRPV2, TSLIG3B, TSNAX, TSPAN15, TTC1, TTR, TUBA1B, TUBA1C, TUBA4A, TUBA8, TUBB, TUBB4B, TWF2, TXLNA, TXNDC5, TXNL1, UBA2, UBA3, UBASH3B, UBE2L3, UBE2M, UBE2V1, UBTF, UGGT1, UPF2, UQCR10, UQCRH, USP14, USP4, VAC14, VDAC1, VDAC2, VDAC3, VIPAS39, VKORC1, VPS26B, VPS29, VPS35L, VPS45, VPS4A, VPS4B, VPS51, VSIR, WASHC2A, WDR1, WDR91, WIPF1, XPNPEP1, XRCC6, YARS1, YBX1, YOD1, YWHAE, YWHAQ, ZC3HAV1, ZNF22

Column: Table_1.xlsx-SLE_VS_RA-Gene_name
Caption: vs. HC and SLE vs. RA in PBMC samples, respectively ( Figure 2B and **Table S1**)  Click here for additional data file
Genes (167): ABCE1, ACTB, ACTC1, ACTR1A, AHNAK, ALDH16A1, AMPD2, ANPEP, AP2A1, ATE1, AZU1, C1orf116, CALCOCO1, CAMP, CAP1, CAPNS1, CBR1, CD163, CD36, CES1, CFL1, CFP, CLTC, CMPK2, COPG2, COPS2, CR1, CRISP3, CSE1L, CTSG, CUL3, DDB1, DDX60, DEFA1, DEFA3, DHRS7, DHX9, DNAJC3, DNASE2, DPP3, DSTN, DTX3L, DYSF, ECPAS, EIF2AK2, EIF4G2, EIF5, ENSA, EPS15L1, ERP29, FABP5, FAM91A1, FCN1, FGD4, FRMD4B, GBP1, GCHFR, GLO1, GMIP, GP9, GPI, GRN, GSR, GSTM3, HEXA, HIP1, HM13, HNRNPC, HNRNPK, HNRNPM, HP, IFI35, IFIT1, IFIT3, ITCH, ITGA2, ITPRID2, KPNA3, LCN2, LGALS3BP, LOC102724594, LPP, LSP1, LY6G6F, MAP2K2, MAPRE1, MBNL1, MIA3, MMP8, MMP9, MTDH, MTHFD1, MX1, MX2, MYH14, MYO9B, NAMPT, NARS1, NBAS, NCF2, NCKAP1L, NDUFB10, NDUFB6, NDUFB8, NDUFS1, NIPSNAP2, NME1, NPC2, NPTN, OAS3, OLFM4, OSBPL3, PA2G4, PAFAH1B1, PANK4, PARP14, PCBP1, PDXDC1, PFKL, PFN1, PGLYRP1, PNKD, PPP1R12C, PSMA1, PSMB4, PTPA, RAB44, RAB7A, RAB8B, RBX1, RETN, RPL7, RPS5, RPS9, S100A10, S100P, SACM1L, SDHA, SELL, SERPINB8, SH3BGRL3, SLC25A6, SLK, SMC1A, SPN, STAT1, STAT2, STT3A, SUB1, SYNE2, TANGO2, TAPBP, TBC1D10B, TCEA1, TFPI, TMSB4X, TNPO1, TOMM40, TOP1, TRAPPC11, TUBB, TUBB4B, TXNRD1, TYMP, USP4, VAC14, VPS4B

Column: Table_5.xlsx-Sheet1-Profile_10_Gene_name
Caption: by POC-SLE, then took the intersection between biomarker determination and profile 10 subset ( **Table S5**)  Click here for additional data file
Genes (124): ABCF1, ACP2, ADAM9, ARFGEF1, ATP5MG, BCAP31, BICD2, CALCOCO1, CASP4, CAST, CD46, CEP131, CERT1, CFP, CHCHD4, CISD2, CLTA, CMC4, CMPK2, CPSF6, CPT2, CRACD, CRELD1, CRELD2, CYBA, DTX3L, DYNC1LI2, EBP, ECPAS, EFR3A, EHBP1L1, EIF2S2, EIF3J, EIF4B, EWSR1, EXOC8, FAM91A1, FNBP1L, FUS, FUT8, FXR1, GAS2L1, GATAD2B, GBP2, GCN1, GOT2, GUSB, HCLS1, HGS, HIP1, HMGN2, HNRNPA1, HNRNPA2B1, HNRNPU, IFIT1, IGBP1, LCP2, LGALS3BP, LRP1, LUC7L3, MAP2K1, MLEC, MMP8, MTDH, MYH14, MZB1, NDUFA8, NEXN, NMI, NPTN, OCIAD1, P2RX1, PDGFB, PDGFC, PDS5B, PDZD8, PHACTR2, PHKB, PIP4K2B, PPFIA1, PPP1R11, PPP1R12A, PPP1R14B, PPP2R5A, PRAM1, PSMA7, PSMD2, PSMD3, PTMA, RAB8B, RETN, RIGI, RNF214, RPL7, RPS17, RPS18, S100P, SCARF1, SELL, SHTN1, SLC25A5, SLC44A2, SLMAP, SMARCE1, SMC3, SOD1, SP110, SPAG9, SRA1, SSB, STAB1, STAT2, STING1, STMN1, SUSD1, SVEP1, TAP1, TFRC, TGOLN2, THRAP3, TNPO1, TPM1, WASHC2A, WIPF1
